Paper: PMC11744837
Source: Rummagene, which extracts columns of genes from supplementary tables. Genes are given as human symbols even where the study used another organism, and not in the table's order.

Column: 12885_2025_Article_13483.nxml-Table_2-id
Genes (5): AR CXCL8 EGFR HTT TP53
